Paper: PMC5635688
Gene lists read by software from the paper's tables and supplementary files (Rummagene). Names were converted to human gene symbols, whatever the organism studied; row order is not kept.

Column: mbo005173513sd1.xlsx-Figure_4-Unnamed_1
Genes (8): ATP5PF, F10, F2, F3, F5, F7, F8, F9
